Source: Rummagene, which extracts columns of genes from supplementary tables. Genes are given as human symbols even where the study used another organism, and not in the table's order.

Genes (38): ZNF385A FCGR2A NPIPB13 CCM2 CORO1C TRIB3 RNF24 PER1 NFE2L1 PDCD2L EGR1 VCL RILPL1 TXNDC5 VMP1 TNFAIP3 STAT5A SMIM29 GLUL PPT1 SIMC1 ATP2A3 ELK3 XBP1 SLC2A3 COMT LAPTM4B PNRC2 MYC SERPINB9 GABRE NBPF8 IFITM1 FBXO46 SLC7A5 NRARP CD69 NOTCH1
Column: pone.0193126.s004.xlsx-Direct_positive_regulation-AIG1
Caption: **S4 Table**  Genes under regulation by NF90/NF110.List of 89 genes under transcriptional regulation by NF90/NF110 obtained by intersecting NF90/NF110 ChIP-seq genic peaks with genes that were differentially expressed upon NF90/NF110 knockdown. Includes Gene set enrichment analysis (GSEA) analysis as well as gene set matrix indicating membership of each gene in the annotated gene sets.(XLSX)  Click here for additional data file

Genes (37): TRIB3 TXNDC5 PPT1 TNFAIP3 ELK3 NFE2L1 GLUL FBXO46 XBP1 PER1 SLC7A5 PNRC2 MYC SLC2A3 PDCD2L GABRE ATP2A3 EGR1 CORO1C NRARP NBPF8 COMT STAT5A VMP1 SMIM29 AIG1 LAPTM4B CD69 SERPINB9 FCGR2A IFITM1 CCM2 VCL RNF24 RILPL1 ZNF385A NOTCH1
Column: pone.0193126.s004.xlsx-GSEA_Direct_positive_regulation-Genes_in_Gene_Set_K

Genes (49): ASAH1 HIPK3 SLC4A1 KLF1 TWF1 RASA4 SLC25A37 CTSB OPTN RHD ZDHHC11 OTUD3 ARHGAP5 HBG2 GYPA SNX22 NDRG1 ARRDC4 RNF19A H2BC5 GYPB BLVRB TRA2A TRIM58 TUBB1 VWA5A PCGF5 NDC80 RHCE KLF10 FCGR2C MAN2A2 UBE2L6 PMPCB PPOX CCNL1 TLCD4 DYNC1LI2 NABP1 OAT HBE1 MOB1B LBH FCHO2 HEPACAM2 ERMAP KAT2B NARF SELENOP
Column: pone.0193126.s004.xlsx-Direct_negative_regulation-ABHD5

Genes (47): UBE2L6 GYPB HBE1 CCNL1 ARHGAP5 RHD ARRDC4 SLC4A1 DYNC1LI2 TWF1 PCGF5 HBG2 HEPACAM2 KLF10 ASAH1 OPTN KAT2B LBH PMPCB KLF1 TRA2A RHCE BLVRB ERMAP ABHD5 RNF19A NARF FCGR2C VWA5A ZDHHC11 NDC80 TRIM58 CTSB NDRG1 RASA4 HIPK3 H2BC5 OTUD3 OAT TLCD4 MAN2A2 FCHO2 SNX22 TUBB1 SLC25A37 GYPA PPOX
Column: pone.0193126.s004.xlsx-GSEA_Direct_negative_regulation-Genes_in_Gene_Set_K

Genes (2327): GABARAPL2 FOXJ3 DPP7 C1QL4 IQGAP2 IDH3B EIF4A3 PSMD3 ZNF684 CPSF4 LZTS3 NUDT9 TRMT1L WBP2 MRGBP ITSN2 SPRTN PSMD9 ECD RRP36 LSM5 BAG2 LHFPL5 OXLD1 GRB2 PIP4K2A SF3A3 TCP1 RUNX1 U2AF1L4 CDK1 H3-3A NDUFS7 KIAA0513 SNU13 CACTIN APH1B FBXL20 IST1 TAL1 UVRAG FAM120AOS CCDC47 NOM1 ZC3H14 MOB1A DMAP1 FMC1-LUC7L2 RRP1B TMEM87A C6orf52 MRPL58 ZFP64 NPM3 TPRA1 MXD1 SAMD8 CCT5 USP34 CTXN1 LRRC8C ATG10 PARP14 PPP1R14A SOCS2 EPC1 ATP6V0B UQCRC2 KBTBD4 EIF5 TCAF1 GPR176 GTF2H5 ZMPSTE24 AMPD2 ITGA5 ATG3 SRF SLC29A1 KLF6 EFHC1 RC3H2 DDX21 MED16 RMND5B ZNF74 SLC12A6 BLTP3A AKIRIN1 RARS2 RPL37 TRAPPC2L STK11IP ZC3H10 CCDC97 DPY19L4 C14orf119 TNFAIP3 NSD2 GSDMD NCOA6 STAG2 EP300 CBLB LRP12 CBL TNRC6B EPS15 BLTP3B PTPRU INO80B TSEN15 PARL EME2 COA8 GLUL RAP2B SF3B1 CAP1 ING2 NSUN4 LPCAT4 SMARCD2 USP47 ZFP1 ZSCAN26 GABPB2 TRNAU1AP EGLN3 RIPK2 NMNAT1 UBR4 TTC13 ATF3 R3HDM2 ZNF77 FADS1 STRADA BCKDHA EIF1AD SDE2 PDK1 NME3 MCOLN1 PRDM10 ANAPC5 DOHH UCHL3 NEU1 PTPN9 SYNJ2 MAML3 MCRIP1 ALG3 DIPK1B LMBR1 PDIK1L LRRC37B H4C3 NUBP2 FDXR PCSK7 MUC1 MTHFD1L SMG5 FAM174C EIF2B4 TMEM68 MAT2A ASPH BBS5 ACOT13 CPEB1 RPL36 MACROH2A1 NOC2L ZNF32 ISY1 VIRMA UVSSA ACADM IGFL4 CLTC SRPK1 BNIP2 TUBA1C HNRNPF JMJD6 LNPK SLC22A5 C4orf46 JUNB TCP11L1 FABP3 LMTK2 NDUFAB1 RGS10 GABARAP KCTD20 KMT2A PCNT MTBP ANAPC10 MAD2L2 PSEN2 SQSTM1 AFF1 DOLK TGFB1 CCDC6 DSN1 SMIM1 DDA1 NFKB2 AGPAT3 SCAMP1 RICTOR PLEKHG2 POLR2C MCRS1 SRM CCPG1 GALE ARL4A RCC1 BROX ANKS3 ZNF791 PUS10 ZNF687 ATAD2 MYO7A MDP1 NARF COP1 NCOA4 EIF3A ZSCAN25 PHRF1 CMTM4 APOC1 PINX1 SMARCC2 ALDH3B1 PRKRA TSPOAP1 ADO ZNF25 FAM91A1 ZNF843 TEPSIN FBXO6 ADGRF3 NUMBL CIB2 ITPRID2 NOTCH2NLA KAT6A ROM1 HNRNPH1 PPP1R16A ZNF197 USP28 MAP3K4 CIPC TBCC EIF6 CDC20 GTF3C2 CHEK1 TARDBP NOL11 PIP4K2C AHCYL1 FAM219B CNOT11 ANAPC2 TNFAIP8 SEPTIN2 LNPEP TMSB4X HRAS SHMT2 ENOSF1 LAMP1 ALG2 BRAP EXD1 ADPGK FBXL17 LLGL2 ZBTB10 KLHL11 LARP1B PHKA2 PPP4C ZFTRAF1 KRABD2 ZDHHC8 HYCC1 PAICS SAMD1 NDUFB7 CMPK2 ADARB1 NMU CWC25 SRP72 DFFA NBAS ELF2 P4HA1 SUDS3 RANBP3 OPA1 ING5 XYLT2 UBXN8 PTTG1IP UIMC1 MSH4 ADK TBCD FBXO15 LRRC37A3 CDIPT ALAD POLR3E ZNF644 SYVN1 FNIP2 PLEC ERF RPF1 HDAC2 GPR3 NRDC CITED2 AGK USO1 PUF60 KLF3 REXO1 ARL6IP1 BORCS5 FKBP5 AMD1 OIP5 IDH1 CSPP1 SUMF2 ZNF799 EFCAB12 ACIN1 PLAG1 PEX11B PTGES3 DRG1 NEURL2 MTMR6 TVP23B GSE1 GFPT1 STX5 H2AC8 ANGEL2 CBFA2T3 STX7 KANK2 PHF1 TBXAS1 NUDT18 SLC7A6 CIAO1 ZBTB18 INTS1 STRN ICE1 RUFY2 YJU2B CNOT7 VAMP4 ACYP1 DEGS1 ARHGEF12 XYLB ZC3H7A RAB11A ZNF580 CENPS GINS2 METTL9 RPS13 HMGB1 FBXO4 RHOF SCAND3 USP54 IMPDH1 GLYR1 PRKRIP1 LMAN2L FAM13A H2AC6 PHPT1 LRP10 ORMDL1 CUL2 DENND6A PLEKHG4 RANBP2 MSL2 CNKSR3 DCK H2AZ1 USF1 HAGH POLH KDM1B SELENOF H2BC15 RPL8 FNTA AP1AR SP2 MFSD2B CCDC18 ANXA5 ZNF639 LPCAT3 SEC31A IFFO2 JOSD1 NUP160 LRRC59 SPC25 ESYT2 SLC25A13 CALM1 ZNF8 RPL6 ZSCAN12 CNOT12 NELFB RPS27 NDUFAF6 NAMPT ZNF770 SLC35F6 PICALM AGBL2 RPS2 LMNA MAFA GARS1 RNF41 TCHP RRBP1 DXO DTWD2 ATXN1L B9D1 GRSF1 PPIH NAPEPLD RAB32 SNAP47 PGAP2 CLN8 TMEM250 CLOCK JUND RAD23B VPS33A TAF6 AKTIP ZNF274 AHCTF1 DYNLL2 GATAD1 SNUPN TAGLN2 NFIL3 OSGIN1 KDM4B TAF10 NDUFAF4 TAF3 UNC45A RPL35A SLC43A2 SERP1 C6orf136 GCH1 ZNF582 IPO13 SLC25A40 NUCKS1 DEDD LIMD1 CHIC2 HPD SUPT3H ZNF664 LACTB2 MPHOSPH10 SYCE2 LSM11 POM121C CDCA5 GPR108 FRG1 YY1AP1 ERP29 DUSP10 RABIF HEATR1 SPPL3 RNF14 CDNF PIGV YBEY UBR3 ERMARD DEAF1 P3H1 TEC EGFL7 NDC80 CDC42BPA RPN2 TTI2 MAPKAPK5 CDC42BPG TLE3 RFXANK ANO8 XRCC3 BMPR1A ABCB8 SYT3 QSER1 NFE2L3 IDI1 DCAF10 ARID1A FAM3C MRPL14 SAXO1 NSD3 ACTMAP AMH GAPVD1 ADIPOR1 TMEM165 CAV1 CDC42SE1 LPXN IRGQ VPS13B TPD52L1 PRR3 COA5 MTFR1L MCCC2 NHLRC2 PRMT3 DCAF6 BABAM2 FDX2 XRCC2 CASS4 CRBN UTP25 NHSL3 ZNF544 AXDND1 THRAP3 LIAS PLEKHO1 GADD45GIP1 NACA LTBP2 ROGDI SUPT5H IRF1 FBXO11 RPS6KA4 FUBP1 ANKRD10 MAFB RPL26 ARID1B PSMD6 PIGC ANKLE2 H2AC16 ZNF706 ANKRD49 TMEM223 PPP1R13L GDPD5 ZC3HC1 SEC24B DNAJB14 IQCC MDM4 OCRL CORO1C MIB2 S100PBP RRAS MTF1 DARS2 CXXC5 APPBP2 GART ZNF276 MKLN1 MAN2A2 BAZ1B SMIM12 ANAPC7 IDE PTGES2 ZNF623 ZNF425 AGO1 DESI2 REPIN1 AHCYL2 ALOXE3 RBBP6 SEMA4B CHMP2A RPL19 UBE3A MSANTD2 CALU ZNF821 LENG8 ABCA7 SLC25A33 G3BP2 MTOR RALGDS DRG2 HSPD1 AURKAIP1 H2BC7 KLHL12 PCBD2 AP3M1 GAS2L1 PLTP RPL12 PHACTR4 SLC3A2 RALA CHAF1B ADRM1 HNRNPA3 PMVK TM7SF3 LTBP1 H2AC12 POLR3C PPP1R8 FBRS AARS1 UBR1 WDR73 MAPK8IP3 MSL1 GGA2 TUBB2A STARD10 QRICH1 VCPKMT AKAP8 RITA1 CD37 TP53I3 DIDO1 TUBA4B NDUFB9 NAT10 COPS2 RAB33B H2BC21 LRRC8A PAFAH2 LZTS2 KPNA5 SLX9 PRELID1 HYPK SIRT7 LYPLA1 MGAT1 ZNF322 BET1L SLC29A3 CCT6A UBE2G2 ZFX GCHFR UBE2A CLASP2 CYB561D1 TMOD3 ANAPC15 WDR89 PIERCE1 HADHB ZC3H12A PPP1R10 SLC35B2 NFE2L1 ZNF213 LRIG2 LAMTOR5 MTMR4 STX3 ZSWIM4 RAD9A TRIM3 FBXO8 ZNF106 VASP THOC1 ATP5F1B DIP2A CLCN7 MOB3A SLC25A28 ZNF76 ADNP B3GAT3 PMPCB TMEM120B ASAH1 ATAD3A IFT80 FBXL8 ING3 PLEKHJ1 FLII ZNF84 SLC71A1 HMGN4 NCKIPSD PPT2 RERE SYF2 TSLIG1 GNB1 PPM1H NUMB HSDL1 SLC25A32 SLC33A2 ACAT2 ATF4 FAM228B PDE4A HECTD2 FAM227A RHOC RBM39 PFDN6 KPNA4 VTI1A SLC25A16 MBOAT2 USP45 ZNF324 IFRD1 ZNF202 SLC35A4 ASB6 CARD8 PMS2 HEATR5A UBE3C AASDH ARHGAP26 DOP1B PRDX1 HMGCS1 MAPK1IP1L CAPZA1 DMAC2L MIEF2 PPIL1 HUS1 SUPT7L DNAJC7 CASP6 SLC12A2 CCNE1 ZNF264 ZSWIM8 IMPDH2 IQCN MEX3B USP22 HNRNPUL1 FTL EXT2 LRCH4 CD68 GOLGA1 KHDC4 PPP1R15B DCAKD TERF2IP ZNF598 EEF1E1 RHOB KMT2B TOE1 DPP9 DPP3 DSTYK TIMCC SLC9A1 H2AC7 MAP4 TBL3 H2BC11 H2AZ2 RNF213 UBN2 SCRIB WEE1 EMC7 TNK2 MPHOSPH9 SRA1 VPS4A FSBP IL10RB TMED7-TICAM2 CHCHD1 RAB3IP RBBP5 TMEM230 UNK H4C1 SYNJ1 ANTXR2 ZNF511 CORO1B ZFP69B TPCN1 THUMPD3 RHBDD1 BMP1 MED25 RUNDC1 CLTB RGS9 FBXO48 SRRM2 DVL2 PDCD6IP TRIM25 PUM1 TP53BP2 SERPINB6 RBM28 ST8SIA6 ERCC1 VPS52 RARA SERPINH1 NICN1 NELFA CDKL3 MAN2C1 NPC1 SCAF8 ZNF564 TMEM187 ZNF517 TRIB3 ACTB QSOX1 CYP3A5 CEPT1 RSU1 ANKRD52 EEF1D KDELR1 FSAF1 CACNB3 PDCD2L PTBP2 ATMIN PWP2 KHNYN PLPBP CASP3 SZT2 TIFA ZNF512 HIRIP3 LEMD3 TSC1 CDKN2C ZBTB21 KRT8 H2BC12 DCPH1 SHKBP1 BCL2L13 FIZ1 BYSL AGO3 COPE TMEM41A RAB24 BSCL2 BEND6 RETSAT RAB2A LUC7L3 CCDC34 PSMA4 RTN4 AKR7A2 NDUFA9 SOS2 ZBTB34 CCNI HSPA13 DDX50 ARID3A ITGAV CCDC186 PCCB KIF1B LSM8 DNAJC16 PITX1 ZW10 H2BC5 RPL23 SLC39A13 ELOB NOCT FPGS NFYA INPP5B LRPAP1 MISO1 SEC22C TEX261 USP7 PRPF18 DNMT3A PLK3 SF3B3 XPC ATP6V1H PAXIP1 TMEM134 PSME3 ANKRD39 ENO1 USP3 INTS8 RACK1 CTDNEP1 LEPROT POLE3 CYB5D2 UNC50 IMPA2 NFKBIA EGR1 NUP155 NEK9 ANKRD28 BCL2L12 SKP1 DPH6 TSR3 BTG2 ZNF326 NYAP1 IL1R1 CTNNAL1 MIA3 YWHAZ ZNF165 CLEC16A RIOK3 PTDSS1 ARL6IP4 NUSAP1 FLVCR1 GATAD2A GANC ALKBH4 RPS6KC1 RHOT2 RPL13 ILRUN MGAT2 RNF187 TMEM69 UGGT1 GSK3B CAMSAP2 FAM241B ZNF143 BRWD1 UBE2L6 MTRFR CCNL2 NDOR1 EIF1 ZCCHC4 ELP2 C19orf47 TMEM25 RPRD1B LATS1 EZH2 VPS54 MGST2 CCNT1 FCHSD1 RCC1L NCBP3 METTL18 CPSF2 CDK9 PDAP1 INO80C PSRC1 TBC1D2 ERMP1 SEC24C ODC1 CCNT2 OXSR1 MED4 ABCF3 LSM7 HS1BP3 SMG8 IFNGR1 ANO10 TMF1 LASP1 SYCE3 FLNC RRP15 ATP5F1E GK5 TRIM65 MXD4 DCTD KIF13A PCK2 ECI1 PURG MAP3K3 NSMCE3 PPP3CB BAMBI AKR1A1 CFAP20 ANAPC13 MRPL20 RPL3 BCAR3 CD164 CUTA CPSF1 ARL15 SH2B3 JPT1 ZRANB2 DMTF1 CAND2 PRRT2 CCAR1 RPS6KA5 FBXO28 PHTF1 CCDC117 TRAPPC3 PCTP SLC2A13 DAP3 USP21 TMEM59 ELP6 HIPK3 GNG10 MRPL50 E2F3 BCAP29 KAZN LDLR IL6ST DHPS PPP2R5A H3C1 DAP LUC7L2 METTL26 HAPSTR1 SPOCD1 IDUA FANCA BPGM DRAP1 POLR3A FIRRM HES4 CSE1L NUDT8 NUDCD3 ITPRIP RBM15 MNAT1 DELE1 TMEM258 PBX2 LANCL1 MTMR9 CD2BP2 RPS8 CAPNS1 ARL6IP6 FEN1 COX5B IGHMBP2 C16orf95 POLR1H GNG5 TARS2 FAM133B DNAJC21 RBPJ SRP14 SCFD1 PIEZO1 YTHDF2 SBNO2 IBTK SCAND1 UBL4A TMEM44 SERPINB9 ENSA PSTPIP2 DCTPP1 PHIP ACBD6 MRPL24 NUP88 NCAPG2 EGLN2 SRRT CERT1 CTNNB1 ARF6 YWHAG FLAD1 DNAJC28 MRTO4 RIT1 SAAL1 PI4KB IER5L EFCAB14 TOB2 ECE1 ILF2 UBAP2 MATCAP2 CPSF7 SNX11 KLF13 ACP2 NR1H3 HNRNPH3 POLD1 DHRS13 NDUFS4 ZBTB17 PPP6R1 SAE1 HELZ LRRC61 TMEM185B PAIP1 TAF15 NOL9 TBCB TXNIP USP1 MICA SLC16A1 CFAP298 FBXO31 CFAP418 GARRE1 RPS10 ID2 SPRY4 BRI3BP USP38 EEF1A1 CERCAM ZNF226 TRAP1 CNIH2 THOC6 SIPA1 EIF4E DDX59 ZC3H4 MAP1LC3B SNRPD1 PNRC2 C6orf120 MZT2B FAAP20 CUL1 NSUN2 TCEA1 HMBS DCTN4 CAPZB ZRANB3 DPM1 UBL7 INTS5 FZD2 ATP5MF SMG9 PHF20L1 CABLES2 WDR83 VPS26A B2M PIAS3 NT5DC2 ZER1 STXBP5 OSBPL6 GCAT ZNF554 SERINC5 CEP63 COX20 GABBR1 TLCD4 ADSS2 LOC102725191 SRRM1 TAF9 SAV1 CEBPA TM7SF2 DPY19L1 RNF34 KHK DGKA IFT56 FOXJ2 PAN2 ATP5MC3 CEP250 ZDHHC14 SPTAN1 TSSC4 ZFAND1 GSTK1 GTF3C5 ADAM17 MAU2 DNPH1 MAPK9 EIF2S3 HMGA1 BCAT2 UBQLN4 MPLKIP PITRM1 METTL25 SEC61A2 GPAA1 CHCHD5 HERC1 AZIN1 SDF4 EFHD2 MARCHF7 RAD50 PSME3IP1 HNRNPR AIG1 BRD9 DDX46 RCC2 LTN1 EID2 SUMO3 FUT1 HEYL FGD6 MOCS2 SIRT5 NUDT22 TAB2 PIP4K2B HLCS WDR1 NVL TNIP2 WRAP53 LTA4H ATAT1 ATP5F1C NOSIP AMZ2 MYNN BCL7B COIL DDX3X ATAD1 LPIN3 HERC4 SSBP3 POLR2A TOM1 RPL15 EEF2K DRAM1 ZNF23 SEC16A INPPL1 ANK1 MDH1 GTF3C4 NRAS CEP76 PRKCQ SNRNP40 LTV1 OTX1 TMEM267 PKP3 TMEM150A USP48 SP7 LRRFIP2 R3HCC1 ABO ISL2 ATG13 WASL DDX6 SLC75A1 PIGY RPL34 PDHX PFDN4 RBM14-RBM4 HSD17B8 SNAP23 CYP51A1 MAP3K20 ATP1A1 DNAJB4 MIEN1 H1-3 SLC2A4 WNK4 WASF2 SETD9 PPOX PPFIA3 XRN1 TMED2 SNRPA1 GRAMD2A KIAA1328 CNOT10 HTATIP2 MATR3 CADM2 PLPP6 RPL14 RSPRY1 USP25 DVL1 CHD9 PHAX COA6 SPIDR POP7 FN3K CARMIL1 ZNF7 ZNF460 MARF1 ZC3HAV1 MRPS14 ASPM ANTKMT H4C8 TADA2A EXOC2 TJP1 MCEE JADE1 CD320 CCSER2 ZNF655 TPI1 DYRK1A VPS28 GCFC2 PDCD6 SPDYC TADA3 SCYL3 WWP2 TMEM50A PRSS21 FERMT3 RBM33 ABHD16A NET1 ANXA4 CREB1 HELQ MVB12A ADAM10 FAM117B CEP350 GOT2 PPP1R37 ZFC3H1 EDEM1 ATP5IF1 TBC1D22B POLR2L MTA2 ESYT1 HAUS2 C11orf21 VPS9D1 CETN3 ZNF350 SART1 MDM2 DNAJC27 RAPGEF6 CLCNKB NCOA7 AAAS COPG2 PAXX H2AC20 ZDHHC3 GOLGA8B CDC7 HADHA HMX3 TMEM60 APRT TENT4B NDUFS6 MRPL1 COG2 MYCL WARS2 RIC8A CHCHD4 MED26 SLC25A22 ETFB TANGO6 ZNF408 CGB7 RNF6 BRPF3 ATP5MC1 C9orf40 DLD DNAJB1 MEMO1 PGM2L1 ALDOA DQX1 PLCG1 RCN2 TACO1 ATXN2L TMEM128 SMTN KNL1 XTBD1 CTHRC1 ATXN2 NUP133 ZNF558 NBR1 ZBED8L TRPC4AP OXR1 MIDN PARP16 ACP5 RNF181 HEXB PRDM4 AP5S1 POLR3GL RBM10 ORC5 UFL1 STOM TFRC PANK2 CD55 PLK4 CBFA2T2 PSMC3IP PLCD3 TASOR NCAPD3 CCDC107 CNOT8 TPM1 KMT2C DECR1 SURF4 HEPACAM2 CAMTA2 CR2 DGAT1 ZFAND5 TBC1D14 SINHCAF LRRC41 POLR1A KCNJ11 RABGEF1 METTL21A EBP WAC VMA22 RFX1 JUN FBXO22 LIPT2 GXYLT1 BRPF1 JAK1 KAT2B PPIL4 SCAMP3 PREPL RPS3 KLC1 FTH1 DIABLO SNAPIN PLS1 FUCA1 UAP1 MYL6B SNRPG INTS14 NIP7 HTR7 SMIM13 CORO7 HMGB2 SACM1L GZF1 SSH2 CARMIL2 TCF3 CCM2 PRPF38B CREM LIMA1 TAGAP PITHD1 CSTF1 COQ10A BICD2 THOC2 TNFRSF10A PYGO2 BPHL SAMD4A CTDSPL2 DNAAF10 AZI2 TTLL7 RAD23A GJC2 ARL8B SLC35E3 OGA CISH CXCL1 SCRN3 CAPN7 AMDHD2 ZNF668 TNIP1 RPL9 ARHGAP27 TTC3 NHERF1 TAF11 KCTD7 USP30 MRPL39 NSFL1C BANP PIK3R3 RGS20 MLLT10 EFHB ANP32E RPL32 TOMM6 RAB40C PLCB3 CPQ GALNT2 KLHL21 CHD2 HSPA6 FBXW2 TRAPPC6B CAMK1 CILK1 ENO3 PHF12 KANSL1 NDUFA6 ZKSCAN2 CCNE2 UNC119 SPAG9 RPS21 IRAK4 NTMT1 POLG TMBIM1 MYL12B RHBDL1 SSBP2 MAF1 C7orf25 ARHGAP5 NADK2 RAB3IL1 SUPT6H RBM19 GPATCH2L AGBL5 POMT2 JARID2 RPLP0 PROSER2 VARS1 CHAF1A HSPA9 STK3 POLDIP3 PASK NFYC GAA ASCC1 WDR48 NRF1 ANKS1A CAPG OTUD3 PPP2CB KAT5 SACK1D RMC1 OGDHL GLB1 PAXBP1 WDR5 YME1L1 ZFAND2B H4C12 CBFB EIF3B H4C4 AP4E1 NR1H2 USP32 SGK1 INO80D COXFA4 EEF1G PHF13 GNAI3 VEZF1 ADPRM STX10 ARMC10 ICAM5 WDR62 RAB27A PCMTD1 RNF225 HSF1 RPL22 IQSEC1 HMGN2 TRIM28 ASF1A H4C2 MAPK7 PLLP REPS1 PEX10 MRPS11 IBA57 SURF6 PPP2R5B UBAP1 KMT5B XRCC4 ANKRD37 FAM168B UBB RBM45 PABPC1 ALDH1A2 UBA6 FAM117A KAZALD1 AHI1 RPS14 AUNIP HNRNPK PLEKHA3 RXRB SIRT1 CKAP2L ORC3 C2orf68 TONSL UBA1 ST3GAL3 ENOPH1 TBXA2R PRPF38A PDIA3 STRIP2 ARHGAP21 DUT ZNF526 TOB1 NDUFB10 DIPK1A TATDN3 TNFSF9 KIF3C GADD45B H4C5 BAIAP2 P4HB STX17 LIPT1 DISP3 ARK2N RBBP4 CCND3 NKAPD1 AGPS MRPL28 UNC13D UBR5 HSPB1 MYO18A RAI14 NDRG1 PNMT TRIP13 RNFT1 BTD CFAP97 PEF1 H3C10 CAPN10 KNSTRN FNIP1 UBXN6 HMG20A MTFR2 TADA1 ATG9A ELOVL7 CDC25C SH3BGR NIT1 HEXIM2 ZNF3 SH3GLB1 FAM53A MRM2 HNRNPA2B1 PSMC4 PPM1A MOV10 ACOX1 AFF4 POLR2E SLC33A1 TIPARP MLEC CSTF2T RGL2 RWDD3 MPC2 ITPKC MAPK6 WDR38 RNF139 POU2F1 HDAC7 ABL2 CPED1 MLLT11 GRHPR PYM1 PEX12 ING1 LBH LGI4 ATR PUM2 TNPO3 KCNAB2 WASHC4 H2AC11 TBC1D13 UGP2 DHRS3 RIF1 RAD54B PRMT5 FSCN1 SRI VPS33B KLHDC10 SERTAD3 TEFM RCOR3 CLTCL1 JMJD4 AJUBA SREK1 SHARPIN PGD DIAPH1 RPL10A ANKRD63 MRPS2 FYTTD1 FYCO1 WDR6 RING1 HIPK1 CALM2 RPS20 SDR39U1 EIF2AK3 CCDC77 EHBP1L1 ARHGDIA BAX HBS1L CHUK HDAC1 NFKBIZ CAPRIN1 EDEM2 FBXO5 DNAJC25 ZBTB7B POFUT4 ARIH1 RNF141 FGFR1OP2 ZDHHC12 RHOBTB3 ALDH9A1 C1orf50 MVD ZSCAN30 POLR3B BMF HMGCR PTPA MAZ BTF3L4 ZNF697 BRD8 RPL7A ZC3H18 SPHK2 ZNF768 H2AC25 PFKFB3 BACH1 SLC67A2 PIK3C2A RPSA RAB9A MAP3K6 C1QBP MLX KLLN ZSCAN31 OGT CCDC124 DDX55 DDX5 RNF44 WDR91 EIF4E2 BFAR CARS1 KDELR2 EPC2 GATC CTR9 BRF2 FLT3LG RSAD1 RELN CHST11 NAE1 ANKRD13C INTS6 LGR6 SHOC2 ZKSCAN8 PPP6R3 UBE2J1 ZNF789 NAF1 SCN9A ELOC METAP1D ARL5A TAOK1 POLG2 PEX13 NECAP1 VPS37C CYREN ATP6V1G1 CBX2 TPGS1 GINM1 H2AC15 GCN1 TCP11L2 ARHGAP22 EXOSC6 VPS50 MED18 TMEM167B RPL36AL H6PD IL15RA SLC25A12 ZNF513 ICA1 ZNF574 RBM23 CDC5L CUL9 AHCY TMEM200B THAP6 ANLN DDIT3 PSMC5 SANBR IGF2R MTF2 GPATCH3 BUD31 MIER2 HNRNPDL RNF8 ZNF41 DNAJB6 NDUFA10 ZNF34 SRCIN1 PARK7 NDUFA2 SNX13 MFSD8 RBM34 YARS1 MED13 SECISBP2 GNB2 COMT C19orf73 SIX5 SIK3 METTL23 WDR76 LRRC42 CISD3 ARFGAP2 TOR1AIP2 DIPK2A ARHGAP4 FADS2 GABPB1 NIPBL WSB1 DYNLT2 BCDIN3D RPL11 SPRYD4 RNF169 TAF1D PURB CD151 UFSP2 ZNF239 MEF2A C6orf62 UBXN2A MTMR2 MAPKBP1 TTI1 DYNC1LI2 APBA3 NKIRAS2 NOP53 EPB41L5 RAB3GAP2 CCT4 GPR160 PHF3 MICAL1 MARCHF6 SNX21 TFAM ASPSCR1 FKBP2 OSR2 INKA2 VEGFA CCDC69 MRPS7 CENPF NAA60 SH3BP5 SMAD3 RRM2B OARD1 SRSF2 ZNF184 ZCWPW1 CMC2 ZFP30 B3GALT4 ZNF398 APIP C14orf93 ZMYM4 PARN MINDY2 RPP25L RPP21 SRSF6 POLR2H PIGZ RPP40 CAPN1 TPRKB TNIK PRELID2 ATP5PD UGDH RAP1A HP1BP3 RAD1 SLC25A4 PROCA1 MAK FLOT1 ZBTB45 HADH PSMG1 RNF19B MAP3K5 EIF3G ACOT7 DHX30 TK2 RSF1 SLC26A6 DPH7 CBX4 MED7 AGTRAP PDF CDKN2AIP CIB1 USE1 TEAD3 POR NXPH3 ATG16L2 RNPS1 RHBDD3 ZFAND3 PI4K2B ITGB1BP1 NDUFAF3 PACS1 ACAD9 NFAT5 ATL2 TRA2A MAN1A2 SLC25A51 RSRP1 CMTR2 SNRK EIF2S2 PIGF NUDCD2 PNKP CCN1 KDM3B MRPL27 PPP1R12A NGLY1 PEAK1 LOC102724594 SLC37A4 SOS1 GALNT10 TRAPPC10 CORO2A XPO1 ITPR1 TBX6 MED9 ZNF250 DEF6 EPHB3 MRPS12 RFX3 TP53RK ZNF584 MAP4K3 TMEM135 TUT4 NDUFAF1 INTS12 FASTKD4 HCFC2 ZNF786 DYNLL1 HROB ARFGEF2 AKAP10 EIF5B URM1 EEF2 OAZ1 GEMIN7 MZT2A SPRED2 CEP135 GPN3 ZNF343 ATP8B3 BCLAF1 LBR KLF11 VPS72 SPPL2A MTHFS KBTBD2 MED23 SYDE2 PDE8A RAP1GDS1 TSC22D1 NIPAL3 SLC35B1 UBE2D3 EMC2 RNF170 DRC8 MRPS18B TRAF6 ADPRS EIF4G2 DNLZ ACAA2 IRF2BP1 SNAPC5 POMGNT1 STX16 B4GALNT1 RPS15A OTUD7B BICRA AKAP19 RNPEP NR3C1 GNPDA1 VPS36 REXO4 ZBTB12 SMARCE1 TROAP VAC14 SRSF3 CXCL3 COPS5 RRAS2 ODR4 TSC2 TPT1 CHMP6 SMARCD1 KCNH1 MOCOS ANKRD36 NUDT17 FDFT1 ELP5 CCDC136 TRMT61B ANKRD17 DTL MOB4 RSRC2 ACTR1B MAD1L1 SYNRG EIF4A2 H2BC4 BBC3 GABRE SOX12 MTHFD2L ESCO1 APEX1 BAZ2A MARCHF3 MICB RAB1B NLRX1 EML2 SESN1 NSRP1 TAP2 DMXL2 FOXO3 MAP1S CBX3 CDKN2D TDRD3 OSTM1 PRR7 SLC41A1 PTP4A2 SH2D6 ABHD18 NDUFA3 CUX1 YTHDF3 SGPL1 INAFM1 ATRIP PFN1 P4HA2 AUP1 CCSAP H2AC4 ARHGEF25 ZSCAN9 PRIM2 ELP1 ATP6V1C1 ZNF428 KHDC1 TNPO1 ZNF518A SMIM29 H2AC17 MAML1 ULK1 ATPSCKMT FBXW9 MCM7
Column: pone.0193126.s001.xlsx-NF90_NF110_promoters-Nearest_Ensembl
Caption: **S1 Table**  List of annotated peaks from NF90/NF110 ChIP-seq experiment.NF90/NF110 ChIP-seq peaks in K562 cells from IDR analysis, annotated by determining peak distance from nearest TSS. Peak lists are sorted by category of genomic annotation.(XLSX)  Click here for additional data file

Paper: PMC5873942 (part 1 of 4)
